Gene lists read by software from the paper's tables and supplementary files (Rummagene). Names were converted to human gene symbols, whatever the organism studied; row order is not kept.

Genes (171): SH2B1 MRPL40 ESS2 RABEP2 OVCA2 TLCD2 AATF ZDHHC19 DGCR2 PAGR1 SPN UFD1 HIRA PAK2 ZDHHC8 RILP SYNRG SERPINF2 NFATC2IP MAZ ATXN2L BMERB1 OTUD7A PIGW WDR81 ABCC6 POLR3E YPEL1 YWHAE CDIPT SEPTIN5 FMO5 NDE1 HIRIP3 WDR53 ATP2A1 QPRT LAT MELTF ASPHD1 C22orf39 GSC2 PRRT2 GJA5 SLC43A2 PRPF8 YDJC PITPNA PIGZ MYO1C KCTD13 MYO19 TRMT2A HIC1 NIPA2 RAB36 MOSMO TXNRD2 SDF2L1 DPH1 UQCRC2 PAFAH1B1 PIGX GGNBP2 NIPA1 SERPINF1 PPM1F RPA1 CEP20 PRAME SMG6 RTN4R RANBP1 NRROS SPNS1 FAN1 MYH11 CEP19 BCL9 DUSP14 PCYT1A TADA2A DYNLT2B UBXN7 PDZD9 CD19 FBXO45 KLF13 MARF1 ZNF280B GP1BB ALDOA TBX6 ZNF280A PPIL2 VWA3A CDR2 DLG1 ARVCF KIF22 NCBP2 RSPH14 TM4SF19 PPP4C MNT YPEL3 BCR ACACA CYFIP1 DOC2A C16orf54 HNF1B DGCR8 SCARF1 TANGO2 CLTCL1 METTL16 MRM1 TOP3B DHRS11 TRPM1 CCDC116 TSR1 SMYD4 LHX1 CHD1L SRR SMCO1 IGLL5 SLC25A1 MAPK1 VPREB1 COMT MVP TUFM TLCD3B RTN4RL1 FIMP1 GJA8 CLDN5 MAPK3 TAOK2 TBX1 GNAZ INPP5K MTMR10 TUBGCP5 GNB1L INO80E RNF168 ZNHIT3 CORO1A SEZ6L2 UBE2L3 CDC45 GGTLC2 BDH1 CHRNA7 SGSM2 CRK GDPD3 EEF2K TFRC PRKAB2 SENP5 TMEM219 DDX52 C17orf78 ACP6 TSSK2 ABCC1
Column: pgen.1007879.s003.xlsx-Sheet1-S3_Table_Metrics_of_intolerance_to_variation_and_haploinsufficiency_for_CNV_genes_raw_scores_and_percentiles
Caption: provide evidence for several candidate genes within CNV regions for developmental disorders (Fig 2A, **S3 Table**)  Metrics of intolerance to variation and haploinsufficiency for CNV genes (raw scores and percentiles).CNV, copy-number variant.(XLSX)  Click here for additional data file

Genes (173): SLC51A PIGW ATXN2L PAFAH1B1 DOC2A DGCR2 PRAME RTN4R MOSMO ACACA CLTCL1 TOP3B BCL9 ZNHIT3 METTL16 GGTLC2 MRPL40 TAOK2 OTUD7A YPEL1 MRM1 CEP20 PITPNA CORO1A SH2B1 PIGZ RSPH14 DDX52 NIPA2 BMERB1 CCDC188 NDE1 INO80E VPREB1 ALDOA RANBP1 BDH1 CLDN5 SERPINF1 ZNF280B BCR CEP19 IGLL5 FIMP1 C22orf39 DHRS11 MAPK1 MYO19 CD19 SYNRG POLR3E MNT TSR1 WDR53 MARF1 CDIPT TMEM219 GDPD3 ACP6 PRKAB2 MAZ PCYT1A PIGX LAT MYO1C GSC2 SRR DLG1 MAPK3 EEF2K TXNRD2 LHX1 FAN1 DUSP14 RILP NCBP2 PRRT2 NFATC2IP YWHAE MTMR10 TADA2A SENP5 ASPHD1 SGSM2 GJA8 KIF22 SPNS1 COMT FBXO45 SLC25A1 C17orf78 OVCA2 CHRNA7 SERPINF2 HIRIP3 TBX6 CDC45 AATF ABCC1 NRROS RPA1 INPP5K UBXN7 YDJC GNAZ CCDC116 UQCRC2 TANGO2 PAK2 RABEP2 ZNF280A TLCD2 CDR2 PDZD9 C16orf54 SMG6 HIC1 HNF1B TUBGCP5 PPIL2 YPEL3 ESS2 SEPTIN5 GGNBP2 ARVCF SLC43A2 ZDHHC19 SCARF1 RTN4RL1 SMCO1 SMYD4 HIRA PPP4C QPRT NIPA1 ZDHHC8 TM4SF19 FMO5 TSSK2 DPH1 TFRC TUFM CRK SEZ6L2 WDR81 UBE2L3 PPM1F GP1BB RNF168 TRPM1 UFD1 MYH11 SPN CYFIP1 DYNLT2B ATP2A1 KLF13 CHD1L RAB36 MELTF SDF2L1 GNB1L KCTD13 PRPF8 TBX1 PAGR1 ABCC6 TRMT2A DGCR8 TLCD3B GJA5 VWA3A MVP
Column: pgen.1007879.s004.xlsx-Sheet1-Unnamed_2
Caption: other CNV genes not shown in this figure, are available in S3 Table and **S4 Table**  Developmental phenotypes of CNV genes in mouse, zebrafish, and Drosophila models.CNV, copy-number variant.(XLSX)  Click here for additional data file

Genes (113): OTUD7A MRPL40 HIRA PAGR1 COMT MAZ TRPM1 C16orf54 MAPK3 SMCO1 CYFIP1 GNB1L PPP4C MTMR10 DLG1 CDC45 PAK2 TUFM YPEL3 NFATC2IP ABCC1 SLC25A1 TXNRD2 PRRT2 DGCR8 MOSMO RTN4R FIMP1 HIRIP3 MARF1 PRKAB2 ESS2 BCL9 CORO1A ALDOA NIPA1 CHRNA7 ARVCF RANBP1 BDH1 SEZ6L2 NCBP2 VWA3A DOC2A GDPD3 RABEP2 ATP2A1 TMEM219 CLDN5 SH2B1 FAN1 PIGX ZDHHC8 TSSK2 EEF2K CDIPT TANGO2 BMERB1 RAI1 RNF168 TFRC FBXO45 TBX6 UQCRC2 PIGZ SEPTIN5 ZDHHC19 NSD1 TAOK2 KIF22 CLTCL1 DYNLT2B UBXN7 TBX1 NRROS KCTD13 CHD1L ABCC6 MYH11 TLCD3B MELTF DGCR2 CEP20 MVP POLR3E TM4SF19 WDR53 GJA5 CDR2 TRMT2A NIPA2 INO80E FMO5 KLF13 PDZD9 LAT CEP19 GJA8 NDE1 ACP6 UFD1 ASPHD1 QPRT TUBGCP5 SPN SPNS1 GP1BB SENP5 ATXN2L CD19 PCYT1A C22orf39 GSC2
Column: pgen.1007879.s005.xlsx-Sheet1-Unnamed_1
Caption: development [94] shows several large modules of genes with similar expression patterns (Fig 3, **S5 Table**)  WGCNA modules for CNV genes and GO biological process enrichments of select modules.CNV, copy-number variant; GO, Gene Ontology; WGCNA, weighted gene correlation network analysis.(XLSX)  Click here for additional data file

Paper: PMC6336245
